Source: Rummagene, which extracts columns of genes from supplementary tables. Genes are given as human symbols even where the study used another organism, and not in the table's order.

Genes (27): ADGRL2 ANKRD30B ANKRD35 AVIL CELSR2 EHMT1 FRA10AC1 GNB5 HAO2 HEATR5A JDP2 KANK1 LAMA5 LMTK2 LTBP2 MACF1 MARS2 MFN1 NUS1 OXR1 PIEZO2 PON1 RBMXL1 SFSWAP TMUB1 ZNF283 ZNF697
Column: 44321_2024_178_MOESM1_ESM.xlsx-Sheet1-Unnamed_1

Genes (5): ANKRD30B LMTK2 PIEZO2 PON1 WDR47
Column: 44321_2024_178_MOESM3_ESM.pdf-0-Gene

Paper: PMC11730659
